Paper: PMC8163767
Source: Rummagene, which extracts columns of genes from supplementary tables. Genes are given as human symbols even where the study used another organism, and not in the table's order.

Column: 41525_2021_Article_198.nxml--Product
Caption: is encoded by DKC, binds the H/ACA box of TERC to stabilise the telomerase complex4,**1**  Summary of genetic mutations described in telomere biology disordersTERTTelomerase RNA componentDyskerinRTEL1TIN2PARNZCCHC8NAF1NOP10NHP2TCAB1CTC1TPP1
Genes (7): ZCCHC8, TINF2, TPP1, RTEL1, PARN, TERT, NAF1
